Paper: PMC11310554
Source: Rummagene, which extracts columns of genes from supplementary tables. Genes are given as human symbols even where the study used another organism, and not in the table's order.

Column: CNR2-7-e2152.nxml-TABLE_2-Gene
Genes (9): EZH2, CCNB1, RRM2, MKI67, CENPF, KIF14, ANLN, SHCBP1, HMMR
